Gene lists read by software from the paper's tables and supplementary files (Rummagene). Names were converted to human gene symbols, whatever the organism studied; row order is not kept.

Genes (8): C12orf57, C2, C3, C4A, C5, C6, C7, C9
Column: 40359_2021_650_MOESM5_ESM.docx-0-C_scale
Caption: late adulthood subgroup selected from the whole sample (n = 182, 40% men, age: 60–8**5**)  Additional file 5. Table S3: Pearson's correlations coefficients between the results obtained during the first test and retest in particular items of the SOC48-PL questionnaire. Correlation coefficients (Pearson's r) for individual SOC48-PL questionnaire items obtained in the test-retest reliability evaluation procedure

Paper: PMC8447622
